Paper: PMC8605878
Gene lists read by software from the paper's tables and supplementary files (Rummagene). Names were converted to human gene symbols, whatever the organism studied; row order is not kept.

Column: jir-14-5969.nxml--Closest_Gene
Caption: list of the eight identified SNPs, their closest genes and functions are provided in **Table 4**  List of Identified Single Nucleotide Polymorphisms (SNPs) That Revealed a Relationship with More Than the Sarcopenic IndexGM2ATMEM14AOSBPL3IZUMO3ACER2OR5D18OR4A9PATXN8OS
Genes (6): TMEM14A OSBPL3 IZUMO3 ACER2 OR5D18 GM2A
